Paper: PMC10289037
Gene lists read by software from the paper's tables and supplementary files (Rummagene). Names were converted to human gene symbols, whatever the organism studied; row order is not kept.

Column: Table_1.XLSX-0_095_x_Control-Unnamed_6
Caption: **Supplementary Table 1**  Click here for additional data file
Genes (691): SH2D5, ID2, LRRC20, SPA17, STON1, TIGD2, FBXL14, GRK6, LPIN3, NOP2, NIFK, CDC25C, TRMT6, MAGED4B, SIGLEC15, ACTA2, COL20A1, EXOSC2, GFOD1, GABRA3, SLC30A1, BORA, ZFAND2A, TMEM79, CCNB1, NCDN, LCE1D, ARHGAP11B, ZNF425, PRELID3A, SUN3, MOCOS, CCDC18, LIN7B, TRIB2, RCAN1, GPR146, EARS2, ATP1A4, SLC7A6, DLX5, LFNG, HBEGF, ORC6, RRP15, GALNT6, PPP1R14C, CENPW, ISLR, ATP5MGL, SIK1, UNG, SLC1A4, CAPN5, SAP25, SURF2, CCL26, CHD3, PTTG1, DIAPH3, WDR54, FJX1, SACK1D, NOP58, VAMP1, CKS2, ATP6V0D2, RALGDS, FBXL16, KRT80, BUB1, PLEKHF1, MFHAS1, PHLDA1, FBXW10, SLX9, NCAPD2, EMC9, TRIB1, SLC22A15, ASPM, SEMA4B, CBX4, FRMD6, UTP14A, SLC18B1, ODC1, SURF6, CRACR2B, SNN, PMEPA1, PGF, CXCL2, TECPR2, SIRT1, LOC728743, DACT1, MLXIP, NECAB2, MRPL1, ZNF469, PIGW, C1QTNF12, GBP5, TYW5, LMNTD2, GRB14, RCHY1, FOXM1, GTPBP2, LONRF1, NDC80, PDIA5, ALDOC, RGS16, ACSF2, C5orf22, ARHGAP44, ELMOD1, PHF19, ACKR3, SERPIND1, THSD1, TATDN3, H2AC4, KCNJ14, PDGFA, FPR1, AURKA, TENT5A, BOP1, TMEM150A, NOP14, EREG, CENPA, TIMM44, PCDHB9, DOCK10, POLR1B, GPR162, LRRC56, FOXD4, KCTD11, HAPLN2, TNFRSF9, GPRC5C, ZMYND10, HMGB3, ARTN, CEMIP, RAB26, BCORL1, IQCJ-SCHIP1, SETD6, NT5C3A, KIF4A, FIGNL1, ZNF618, MAN1C1, KLHDC7B, MARCKS, NOC3L, G6PD, TGDS, UBASH3B, MSANTD2, ITK, ZPR1, HMMR, BCAR3, TTLL11, ZNF30, PIMREG, S1PR3, CABYR, SPAG4, NUDT6, SMIM14, MEIS2, IL1A, PLCB2, TTC27, ADAMTS4, RAB20, WDR74, CDKN2D, LMO2, TSEN2, PDK3, KIF14, BDKRB1, C1QL1, AMIGO2, ZNHIT6, ST3GAL1, MTHFD2, GBP1, DTD2, LMCD1, ZNF202, STYK1, ADTRP, SYNE2, TMEM107, CYP27B1, LONRF2, DNAAF4, CARD9, CLDN14, LRRIQ3, PUS3, CDK5R1, CHM, VDR, KRT75, DKC1, ANK3, BYSL, SESN2, ENPP2, LXN, KIF2C, ANP32E, KIF22, PGM2, EIF5, UBE2C, REEP4, SOCS2, PARP12, SPINK1, PDSS1, DBP, ITPRIP, RAB15, LYAR, PHF21A, DIMT1, PLEKHG3, ERVMER34-1, SETD7, FUT1, ATF4, TFB2M, PRRT2, TLCD3B, RTL9, RNF26, PIK3C2B, HRCT1, HSD17B11, GTSE1, SLC6A9, LTF, TXNL4B, BAG1, DEPDC1, ZNF395, ALDH1A3, KCNMB4, MYBBP1A, KARS1, MXD1, TNC, NRG1, FAM110A, ADAMTS6, DDAH1, PDGFRB, BUB1B, IPO4, IRF1, NLE1, UGT1A6, DNASE2, P2RY8, PDLIM2, STARD8, NBN, EIF3J, PTTG2, PALM2AKAP2, CDON, TUFT1, FREY1, EEIG2, NAA15, PDCD11, APOBEC3B, SPHK1, AGT, RNF185, SLC7A5, EGLN1, BMP2K, VCPKMT, TRIB3, NOM1, TNFAIP2, TMEM268, EID3, INSIG2, EME2, UBALD2, ANGPTL4, TSPAN4, PLK1, RAB39B, CALHM2, ODAPH, PLXNB3, PRR7, CA9, ATP1A1, UPP1, DNAJA3, SCG5, ARSI, NGF, BRMS1L, AIRIM, SMAD9, NDUFAF6, CENPE, KCNG1, IL17D, NECTIN2, IL21R, HAPLN3, CLPTM1, TROAP, BPIFC, UTP15, PXYLP1, DNAJC25, CREB5, DRC10, RSL1D1, DPH2, ALPK2, ADD3, DDX21, SLC25A19, VWA1, GOPC, DLX4, ETS1, CKS1B, DLC1, NHERF1, PRB4, PRDM8, SLC19A2, OSGIN1, HRK, CCDC74B, EEF2KMT, NFIX, CREB3L3, IFIT1, GPER1, PNO1, CD24, RRP12, GFPT2, DCAF13, KIF20A, UTP4, TMSB15B, PPFIA4, UCN2, IDH2, PGAM4, PINX1, WDR35, RNF122, WARS2, UBE2S, CIT, TRMT1, ITPKA, KRTAP1-5, CHAC1, RND3, SMAD6, RACGAP1, AKAP12, SNCA, AKR1C3, FOXS1, RDH10, POLR3C, TMEM143, INSYN2A, PRR11, TOMM70, KCTD4, SMIM13, KIFC1, GDAP1L1, CDK1, GAS2L3, BEX5, HSPA2, PLK3, SPC24, C3orf80, PLRG1, HILPDA, CLEC2B, ANG, AAMDC, TRIM5, ASAP3, CEBPG, CENPF, FIBIN, CRIP2, KNL1, ID3, RIPK4, OLAH, CDKN3, RFC3, ZNF474, DBNDD1, ANKRD37, DPF3, FAM117A, CALM3, SYT13, RWDD4, PRMT3, MYC, HOXA6, PALMD, DRD5, ABTB2, IMPDH2, BDKRB2, CRYAB, DGKA, PTPN2, JMJD4, SLC3A2, PLK2, FBXO32, PPP1R15A, CDCA8, IL11, GDF15, ACOX2, CCNB2, RRP1B, NUFIP1, ASB5, ZDHHC12, BIRC5, NES, STMN1, TMEM255A, OIP5, TMEFF2, KIF11, FHL2, NUDT4, CLCF1, CKAP2, DLGAP5, CHST1, H4C1, NR2F1, TMEM54, RNF145, CORO1A, PRRT3, ALPL, KAZALD1, KIF21A, RUBCNL, ABCE1, XPOT, TAF4B, GPATCH4, CDH18, DDIT3, MYLIP, CDK17, ACTR5, CDC6, MARCHF4, NOL11, FAM107B, INCENP, ASB1, PAPPA, PITPNM1, FOLR3, PSAT1, PFKL, CHST11, GREM1, NUSAP1, NMU, OBSL1, POLR1G, ANXA10, TNS2, ATOH8, MKNK2, ARC, UBXN8, POLH, ANKZF1, SRF, TMT1A, PRH2, FGF2, RRP9, TCEAL5, MT3, NFATC4, FOXC1, KRT33B, H1-0, TMSB15A, CSKMT, GCK, YRDC, PKN3, EIF6, SNRNP70, ESS2, HSD17B6, FERMT1, ZFP69B, CKAP2L, USP14, CXCL3, F11R, RPP40, ANK1, CDC25A, BHLHE41, CLTCL1, EFCAB3, ZNF473, VSIG8, CD274, ADAMTS5, LTO1, MICAL2, UGT1A8, TUBE1, GATA3, ACTR10, PCDHB8, NCR3LG1, URB2, AMOTL2, DYNC1LI1, IQGAP3, RPL27A, TRIM7, EFNB2, SERPINE1, PUS7, INTS7, USP36, ANXA6, DEPP1, PLCD1, GPCPD1, IFRD1, POSTN, CEP55, FOXL1, SAPCD2, MKI67, CDC20, NOP16, IL6, VPS37D, AADAT, PIF1, GADD45A, CDK19, GLMN, SFXN3, YPEL3, SLC1A5, PSRC1, CYTH4, PUS1, FHOD3, CDCA3, ETS2, ALX4, SGK1, JAG1, ANXA2R, PRR22, MPP3, RPL39L, SPAG5, CALHM3, AP1AR, CCN1, RGL2, FABP5, TMEM88, DYNLT2B, NDRG4, XPO4, EGLN3, NARS2, ZDHHC11, ZFP36, KRT34, PRC1, SRPRB, MSC, SPOCD1, DHX33, SLC12A6, IQSEC3, KRT15, B3GALT4, MAK16, ZP1, CTPS1, NDUFAF4, NEK2, CPNE7, ADAMTS1, PUM3, PIM2, PPARGC1B, TAF2, STC1, HAGH, PFKFB4, NOL6, BEX1, ST8SIA5, GALNT2, RDM1, DLX3, BNC2, NEURL1B, NGFR, ACTR3B, C1QTNF6, GPR84, KCNIP4, KLHL21, JAM2, NECAP1, LURAP1L, GORAB, RBM3, TPSG1, ARL6IP1, PHLDA2, ECM2, PTPN22, CCDC102B, PBK, PTGES, TNFRSF21, MGARP, SOST, APOLD1, LIAS, RRAGA, SPC25, WNT3, PURG, METTL1, ORC5, CTH, GRWD1, CD70, MCM10, A4GALT, CCNB1IP1, IFT122, SAMD11, FZD2, CHAC2, TACC3

Column: Table_1.XLSX-0_22_x_control-Gene_symbol; Table_1.XLSX-0_22_x_control-Symbol
Caption: **Supplementary Table 1**  Click here for additional data file
Genes (1590): STXBP4, CSF1R, BLTP1, TMSB15A, PTH2, ALPG, ID1, ID2, PRELID2, CDHR4, GNG10, CARF, IL36B, EHBP1, SRGAP2B, IRF5, KRTAP19-5, TRIM2, PJA2, TAS2R10, SH2D1A, CYP2R1, SLC15A3, RRAD, ZNF48, PRKAG2, NOL6, TEDC2, LIME1, HOXA9, REXO1, CENPC, KIF3C, AIF1L, TELO2, PRRC1, LZTFL1, RAC3, NPPA, HMGA2, DLGAP5, LIN37, P4HA1, ZC3HAV1L, EPB41L4B, NAT9, RAMAC, NLRC3, STXBP6, SIPA1L3, MTM1, ATP7A, ARMC5, ERP44, LY6D, FAP, CDC20, H6PD, DCBLD2, FGF7, CTSK, RAB5C, TEAD1, CYP1B1, OLIG2, KCNQ2, C1RL, CXXC5, METTL22, YDJC, STON1, ERO1A, DPEP3, NFKBIB, GPER1, PRKAG3, NEURL1B, RUNX2, LIF, TAF6L, LDAF1, UGGT1, CHAC1, HSPBP1, PRB3, SNX8, ACTB, IFIT1, NKX2-5, BMPR2, DRD5, SERINC3, FAM131C, TMCC3, NAMPT, LARP7, CASKIN1, BBX, CREB1, MOSPD2, TNFRSF9, HOXC9, MTRFR, SYNPO2, CCDC85B, SLC30A9, KRTAP3-3, SETD5, MMP17, ADAMTS5, GET1, EIF3A, FOLR3, IRF1, EHD1, TXNIP, PIK3R1, ALDH18A1, CSF3, ACSL4, MFAP4, TM4SF19, MAD2L1, PCSK1N, KDELR3, AKT1S1, ATP11B, KCNMB1, VARS1, CSNK1D, CRTC1, DNAJC12, PLD6, SCX, AK8, TOX2, TNC, EP400, PLEKHO2, TPX2, CAPNS2, ZP4, TOM1, YIPF6, ZDHHC18, HMCN1, PTN, GYPC, PSME1, CSNK2A2, KRT33B, KCNH3, GSN, SPINK7, FAT1, SLC39A10, IQSEC3, MECOM, CXADR, ZFPM1, MTSS2, KRTAP2-4, SLC16A7, KRTAP5-11, LYPD1, CARD10, ALCAM, LYRM7, SMIM14, SYPL1, CA9, LYPLA1, DUSP15, MRPL2, SMARCC1, ZNF480, REV3L, OR10H2, OR1J4, MATN2, PLSCR4, ARID4B, CLDND2, TBC1D10A, PARD6G, PRMT1, DOT1L, SCD, C14orf132, GTF2H4, MAFF, YIPF5, GOT1, PI3, SPATA2L, KLHDC1, PIGN, NIBAN1, LRRC58, PRICKLE2, PTPN11, DPP4, TNFRSF10B, ALKBH5, WDFY1, ZSWIM9, C18orf54, TBC1D3, ACTR6, POLR1G, FNDC9, S100A4, KCP, HP1BP3, CMTM6, ZNF800, PFDN6, RPH3AL, RHBDF2, ARHGAP44, PPM1J, MTHFD2L, ENTPD1, BHLHE23, MED16, CTU1, PIK3CA, PHACTR2, SLC12A2, HINFP, HMGB1, ERICH4, CTRB2, CDH18, EN2, SLC7A8, PARP12, PAPLN, CST5, RRP1, LBH, ATP1A3, TCEA2, CCL16, FBXW4, RFXAP, GNPTAB, KLHDC7B, UBR5, AP2B1, DIAPH3, PTPN23, PRKD2, UGT8, ANKIB1, GXYLT2, ZNF787, CUL4B, CCL3, H1-5, TARP, PPIC, WDR74, KDM4C, TOB1, CDC42BPA, DNAH10, TMA16, PLK4, WAS, INTS3, SPHK1, SLC9D1, RBM47, PRLHR, GJA1, HMGCS1, ZKSCAN2, SELENOO, PURG, SPINDOC, KIF14, OLFML3, RAB26, UBALD1, IFT20, IL6, CYP4F8, ITPKA, PRAC2, DTX3L, ERMP1, NRN1, TMEM219, CFI, EP300, NDRG2, ZNF329, RRP9, PWWP2B, PTGIR, SFXN5, CNNM3, VPS37B, CCNC, NRXN2, KCNQ3, TMCO1, PLK3, BUD13, C20orf204, KRT34, TAF2, TOP2A, SEMA3C, E4F1, MID1IP1, GTPBP1, ELAVL1, SESN1, NEK2, EPC2, NLGN1, TENT5A, TMEM107, TBX19, TYMP, COL5A2, LCA5, SELENOT, FBXL19, SRP54, EFR3A, GPR25, ZNF703, NAV1, MYO9A, CHTF18, ITGB1, H4C12, SPRY2, CCNY, EXOC4, TCF12, ZCCHC17, HOOK2, SIPA1L2, CNNM4, CD9, HSP90B1, AAMP, SMOX, WWTR1, CLDN19, CISD3, LCTL, SLC34A3, NOC4L, SHFL, CUTC, AATF, MOB1A, TRAF1, TMEM256, LINGO4, GBP2, CFB, KRT73, SLC17A7, NMB, SLCO4A1, CHPT1, DUS3L, DPP3, ARMC6, TMTC3, PLS3, B3GNT2, MANEA, RNF222, RMDN2, USP42, EBF1, ARMC7, HSPA6, CTXN1, PPP1R14A, ANKRD36B, MRM3, MBLAC1, KIAA1143, PDCD7, TCF4, NREP, AGPAT2, TPR, LOC728392, EPS8L1, C5orf58, MMP28, NEMP1, ALDH6A1, EFCAB14, CBARP, APOA4, COL5A1, ADA, SEC23A, HGH1, CCNG2, GFRA1, CLPTM1, ZC3H7B, GRWD1, HLTF, DLGAP4, SREK1, RNF31, ZMYM2, CD109, FASTKD4, ITGA7, MAP1S, ZBTB1, GPSM1, AQP5, NEU4, ABTB2, ZDHHC13, CHRDL1, IL15RA, SARS2, CRLF3, PAPOLA, CDCP1, PPIF, TRPM4, PRDM1, TTC32, MAST1, GOLGA8A, ILKAP, KLC2, NEGR1, ECT2, NCBP3, CIMIP5, STX1A, TNIP1, TLCD1, SPTLC2, NUF2, CLEC3B, CDK16, GPR152, LAMA4, CENPA, ZNF236, FIZ1, PDIA4, PRB4, NUCB2, PEBP4, SFTPA2, H4C9, SCPEP1, SMC4, KIF21B, GOPC, RELL2, PXK, ZNF142, UBXN4, SLF1, LRRC26, TMED10, GZMM, ZSCAN10, EVX1, DUSP5, HDIP1, KRI1, NOB1, TMEFF2, ETV5, EXOC5, SH2D5, PDIA6, RIPOR1, SLC2A14, GFPT2, PHLDA1, SOX9, SGPP1, A4GALT, SCGB3A2, SLC39A6, SPRY1, LURAP1L, CISH, HSPA1B, RAB23, RAB5B, CHD9, LRP12, CASKIN2, HEG1, KRTAP1-3, ANKRD1, FUZ, PPM1K, TTLL4, DPYSL4, NLRP3, ZNF687, HKDC1, MEF2B, ARSK, H1-3, TIMM50, RELT, BRD9, IER3, TSPAN15, IL1A, FHIP2B, DNAJB1, TMT1A, MGP, ACP5, VILL, ABHD5, PTMS, CD79A, IKBKG, TMEM130, DYNC1LI2, N4BP2, USP20, ANGPT1, PALB2, TAF15, PPARD, SF3A2, ZNF672, SLC5A12, ZNF385A, TRIB2, UTP4, H2AZ2, CDC42EP5, PPP1CB, C3orf52, PARP14, SPOP, TMEM47, SPSB4, ISOC2, PRKCI, TSC22D2, MTCL3, SLAIN2, TPP1, CD24, GGT7, CRYBB2, PRUNE2, PRDM12, COL12A1, PNISR, PNRC2, DAAM1, SPIDR, LTN1, GPN2, NLE1, PRR15, ACSF3, ASB1, GOLGB1, LYNX1, TSEN54, H4C8, BHLHE41, IBA57, KRT79, NKTR, DHRSX, UST, SNAI2, VPS4A, SERPINH1, ZNF418, PAM16, GMEB1, AHCYL1, TPSG1, BYSL, MAP9, CNPY4, LY9, ZNF696, GLI4, IRS1, LAMC1, TRAF4, SH2D2A, UBL3, SRPK2, SLC25A25, SMG9, TINAGL1, KRT7, ANKRD13B, GDAP1L1, GPATCH4, PCDHB9, ANLN, OSBPL8, C8orf58, UGCG, RB1CC1, KIF23, PIGM, CDH4, TRAM2, ARG2, ATRAID, TMEM14A, IL1B, CARMIL2, CXCL8, TCERG1, IPO4, MT-CO2, PRR7, RHBDL1, TTBK2, LIFR, AOPEP, ZNF574, ZBTB7A, GCAT, CEACAM19, MT-ND2, RAD51AP1, PCDHB16, HOXA6, ZNF90, CDH22, BLID, FBXO31, TPGS1, RCN2, SPOCK2, PPP1R15A, RIF1, CASP1, SMAD9, DNAJC22, TXNDC16, USP15, RWDD4, WSB1, TMEM82, MT1X, HAGHL, B4GALT1, PPP3CA, STARD3NL, UGT1A6, TAF3, PIP4K2C, AIRIM, ZHX1, ROCK2, LCN2, MSMO1, TTC4, TMEM150A, ZNF385C, MEST, ELFN1, RILPL1, FRMD7, RBM27, YIPF2, RTN2, PRIMA1, LRRC24, LNPK, GPR88, OSCAR, FBXO9, EXTL2, MT1G, KNL1, SLC6A4, TP53INP2, PRMT2IP, KRTAP10-10, PDK4, S100A2, RASSF5, MAFK, TP53INP1, ITPKC, ITM2C, TSPAN1, ORAI2, RNF112, LGALS8, PPP2R5E, NFKBIL1, UTP14C, TSPAN4, CXCL2, NR4A3, AP3S1, NOP2, EDEM1, PIK3CB, CSDE1, ARHGAP33, GREM1, IFI6, SRPX, DEPDC1, ADAM10, GPC6, PLOD2, VCAN, SLAMF9, PPIB, CHST6, TNKS2, CD6, DEGS2, NMNAT2, TRIM69, CT47A11, CDKN2D, BLK, ATF5, METTL14, DDX10, DNAJB4, OSGIN1, CCDC144A, FCHO1, C5orf24, TREM1, HIF3A, SP140L, ATP5F1D, RAB27B, SYT1, RNF20, DHX37, ARHGEF6, SIKE1, STAG2, OR5L2, KCNG1, SNCB, SRI, ACBD3, SUPT16H, QPCTL, ODF2L, LAMTOR2, KDELR2, MAFB, PSD, FOSL1, DUSP6, THOC1, AVP, SEC31B, QRICH2, NFE2, CCPG1, CCDC47, MYH14, RRAGC, FOSL2, BANF1, ALDH16A1, KCTD18, ASB16, ITPRID2, DHODH, STIL, SEC22B, AMY1C, DBF4, LONP1, OAF, MTMR12, OLFML2B, MAFA, SPOCK1, METTL2B, CXCL3, RAB7B, COL1A2, BTBD10, FASN, KIF20A, ARLN, SPRR2D, PPA2, PITX3, FBLN1, ADM2, NCOA3, SUPT6H, CDH16, KCNK15, PCDH1, PABPC1L, FIGNL2, ZNF205, HEXB, LAG3, NINL, KDM8, LAMP2, DMWD, HOXA5, SLC12A4, LHX3, PDPK1, SEPTIN9, OLAH, SCP2, INCENP, ADD1, EIF5AL1, GPR84, ZG16B, CALCA, JUN, DLG1, ZNF644, PDE9A, DXO, COG8, WASHC1, HAPLN3, CFAP45, GUCY1B1, IL32, GSTA4, ELF5, ARL6IP1, PDZD8, SYTL1, FKBP7, MICAL2, SHPRH, HMGN5, TUBA3C, NEUROG3, DCUN1D1, SIAH1, ZNHIT2, AMH, KRTAP19-2, SIX5, OR11A1, MMP1, NXF3, PRKDC, TBX1, CCDC78, NFKB2, IL7, HNRNPF, FBXO10, ADD3, YIPF4, SLC25A28, RNF185, LYRM1, CBX6, CD63, RARRES2, PHOSPHO1, ATP13A1, SACM1L, AKAP10, LRP11, GALNT15, UNC119, CCNG1, DBP, PTGFRN, ARMC1, KLRG2, MIS18BP1, FAT4, HDGF, NKX1-2, ATP6V1G1, PHLDA2, GNA11, TVP23A, ZC3H3, SATB1, DLG4, IL36RN, TOMM40, PAXBP1, TRMU, ANK1, KRAS, HAMP, UTF1, PDIK1L, STARD8, EDIL3, PAPSS1, SNX22, C1QTNF3, KRTAP10-8, TRIM47, VCY, SLC16A3, ARHGAP18, DDR2, LENG9, PPRC1, SYNGR4, FAXDC2, ENAH, SPRY4, MYMK, TRMT1, STT3B, ALG11, POSTN, PGRMC2, THOC5, MAB21L2, UBE2V2, RBM7, NQO2, EFEMP1, EIF2B5, MAD1L1, TGFB2, RAB27A, RGS17, NPTN, RAP2C, UTS2R, RAB11A, GSE1, PRR12, DAD1, VGLL4, FBRSL1, CENPH, ZNF628, MAP3K10, GUF1, BATF3, APPL1, NMU, WDR82, BTAF1, C5orf15, SLC23A2, IRF7, RBFOX2, CORO1B, ANXA2R, PLEKHG5, SYTL2, KCNS1, KIR3DL2, FYRD1, ITFG2, HSD17B6, PPDPF, SLC22A31, ZFC3H1, CCDC102A, BMP2, SMAD2, PNLIPRP3, MAN2A1, SALL3, SPSB1, IGFBP4, LRP3, TUBA3D, KLHL13, UBE2C, TTC14, CCN5, GALR3, DHX33, PSAP, NHS, MAN1C1, OGFR, SEPTIN7, RUMY4, MAP3K14, NOS3, LAMTOR3, NMD3, ITGAV, RRH, NEK1, NEURL1, TEAD4, OR5V1, CNN2, SHPK, HES4, SIGLEC14, GM2A, SLC30A7, TRIB1, ARHGAP11B, SLC35C1, CGGBP1, MOCOS, HMGN1, PRAP1, H4C13, OSTCP2, SYNJ2BP, PPP1R13L, KLHL21, RAC2, GNB1, MEX3D, DLST, SLC18A3, XPOT, ACP7, ASMTL, DDX3X, KRTAP19-8, CYP27B1, CPD, ARK2N, FOXP4, PRRT2, RBAK-RBAKDN, C4orf33, ECM1, DMPK, BCL11B, KRTAP9-6, UGT1A8, LITAF, SDCBP, BOD1L1, SLC30A4, CCDC191, TBX2, MON1B, TLN2, CAMK1G, CLCF1, RBMX2, GCLC, PIGK, MCM10, SDR39U1, SCGB3A1, ACTR2, MYCL, HSPA2, IGF2R, SERPINE2, CXCL1, VWA7, FRMD3, USP8, SUDS3, TMED4, LRRN2, TAOK1, HCN2, RAB3IL1, CSRNP1, MACF1, PSMD3, GPBP1L1, NEXN, FCER1G, LRATD1, XKR6, NPRL3, LRRD1, DPYSL2, MAT2B, GABPA, DKKL1, SRGN, HTRA1, WDR4, SHISA7, MRM1, RORA, SYT13, GPRIN1, DCAF12, ERGIC2, CHI3L2, SHOC2, APOBEC3C, CCSER2, PANK4, SEMA6B, LGR4, WSCD2, HBEGF, ARID3A, CDKL5, FKBP4, GPHB5, MUC4, USP36, MOXD1, MRPS2, TNRC6B, SLC29A3, LMO7, RUSC2, IGFBP7, NOBOX, KRTAP5-4, FBXO32, WDTC1, EMILIN3, DYDC2, KIAA0232, SLC6A7, TANK, SMS, SOST, OR2H1, NRIP1, PGAM5, ARID4A, KLF16, HMX1, COTL1, PALLD, SUSD4, POLD1, RNF187, KBTBD13, ELF1, CMTR2, BOP1, POGZ, PRSS36, ETS1, THUMPD1, ITFG1, SCLY, RAB29, PLEK2, M6PR, YJEFN3, NOP16, SLC9A9, PLAGL2, RNF126, GPAM, RABEP2, MT1H, BCS1L, CYGB, ARF5, NBN, BSCL2, HOXA10, ZFTA, NPB, CA12, CD14, SERTAD3, LUM, TMEM181, VSX1, LTF, NFIX, GPR68, NELFB, TMEM88, ASB10, AK5, EVI2A, NAGS, SS18, ZYG11B, RTBDN, ARFIP2, N4BP1, MIB2, AMN, C3AR1, HMOX1, STX17, SRP9, IP6K1, PNOC, MT-ND4, GNG8, TMEM123, ARL5A, HERC4, DRG2, CD4, INPP5A, DEPDC1B, MINDY2, PAM, GOLIM4, METTL1, CLCN2, CERS3, TMEM151B, ITGB3, COL8A1, CAT, FBXO4, ZCCHC2, IL17RC, SLC35B3, FTMT, ASL, IL31RA, ZNF469, HPSE, SH3GL1, VPS29, ARMCX3, GMIP, THBD, UBASH3B, DEDD2, PEX16, CORO2A, CCR1, DESI1, SAMD4A, ZNF467, TMEM119, CASP8AP2, EEF2, ZFP41, RPTOR, METTL18, AK4, FBXL6, RAP2A, NYX, VBP1, SPRR1A, LKAAEAR1, SLC7A6, ITPRID1, GAS2L1, NXPE3, STRADB, SESN2, PPAN, DNAJB14, EGR1, TPM4, GGH, PTP4A2, DNAJB2, AP1S1, FKBP14, HSD17B4, KIRREL2, RTEL1, ADNP2, PRRC2C, ENTPD6, SPTBN2, HSPB9, FUT8, LIMK1, EMILIN1, AMER1, MBD3, ZBED6, VANGL1, COQ10B, TMOD3, KRT81, HMGA1, CCL3L3, CEBPD, LONRF3, INSIG2, RALBP1, RTKN, C2CD4C, POT1, LCE1C, CDC42EP2, RNF170, SHISA8, MARCHF9, SLC35F6, CDKN2A, ADCY8, MYBBP1A, PFN2, NUAK2, PRH2, LTBP1, GNG2, CCL24, AKR1C1, NBEAL2, SLC11A1, TMPRSS15, CCM2L, MIER2, ACTL10, DUSP1, PADI1, RAB8B, FST, BCL9, MBNL1, SZT2, MAN1A1, GYPA, CEACAM20, MT-ND3, G6PD, GLS, CCDC71L, MAP4K3, ZYX, LENG1, DDHD2, PI4K2B, KRT33A, CD83, PAK4, LCE1D, PNPLA2, GALNT1, ERAL1, ZFP36, TONSL, ATP6AP2, RUBCNL, DUSP8, CCDC172, TSPAN31, EMX1, DIPK2A, RBCK1, SYTL3, CNOT8, SSPN, MAPK8IP3, CNN3, STK40, POLRMT, NUDT12, SLX4IP, ZGPAT, ITGA1, MSANTD2, ORAI1, SH3BP5L, ENC1, DNAJC3, SPIRE2, OSTC, KBTBD7, H4C3, KCTD19, KHNYN, TRIM27, TRIB3, STRN4, GMCL1, ADAMTSL5, MT-ND1, EDC3, UPP1, MTPN, GANAB, KGD4, ZFAT, TMEM106C, LRRC75B, KCND3, URI1, MT-ND5, SMTN, NDRG3, SNX16, SLC35A5, LANCL1, ARAP1, DAPK3, CDX1, PRELID3B, MRPL12, TMEM238, C11orf96, TMEM165, BCKDHB, GEMIN4, NLRC4, PLBD2, ARID3B, ITPA, AQP9, GLCE, FAM3B, ETV4, SLC6A9, CABP5, RAB20, PRB1, MTCH2, MT-ATP6, WDR44, MORF4L1, RUMY1, RRM2, GTPBP2, ENPP1, ARFGAP1, MTSS1, SLX1A, KIF20B, RSPRY1, CYB561A3, IL13RA1, TRMT61A, HSD17B11, OR8B8, CSGALNACT1, ATF3, IQGAP2, PELP1, APEX2, ASAP1, NSMF, HCFC1R1, CASP5, CCDC177, UACA, ABI2, ANAPC2, WNT3A, SAMD11, APLP1, BEST4, RRP12, PCYOX1, ASB8, HNRNPUL1, TNK1, GALNT5, SLC5A6, USP13, CHST13, PSD3, SMCO2, CEP350, CPNE3, LBX1, CTBS, TOR2A, CSF2, MSX1, TRPM7, FHIP2A, ATXN7L3, ICOSLG, ZNF133, CALU, LCP1, ARC, MORF4L2, STPG3, LTB4R2, FAM120A, SRSF11, WARS1, MCM7, PPP1R13B, FOXN3, KPRP, ATPAF1, TOPORS, KLF1, SH3BGRL, HAUS7, HDAC3, SP8, RAB22A, GPSM3, MBOAT2, PTMA, MGARP, ARID5A, DCK, DERL3, GPATCH11, SNPH, NFKBIE, ZNF653, EXOC1, LARS1, CDIP1, PDS5B, PRR4, NACC1, ADAT3, MCM5, VGF, HDGFL1, ZNF157, CSNK1A1, C19orf25, CNFN, PTGES3, ZNF518A, SGO2, MEX3B, MIDN, UNC50, RNF32, RNASE4, SRRM1, AMPD3, RO60, VASN, SRSF9, PSMD11, ESPL1, ETV1, RAD18, BIRC3, MARCHF4, CALY, ASIC4, DHX34, C2CD5, LCE1E, CASD1, MUC6, TNRC6A, ZC3H12A, CCDC86, STAG1, JUNB, NUDT7, POGK, CAV1, SCOC, SASH1, VEPH1, NSL1, CMTR1, OTOF, CLINT1, OXR1, H4C11, RBL2, CDK14, DLX3, ST3GAL5, GASK1B, TSPAN11, DIRAS1

Column: Table_1.XLSX-Overlapped_genes-List_of_overlapped_genes_at_both_Fluoride_concentrations_and_the_logFC_level_Genes_were_grouped_according_to_the_expression_regulation_on_both_concentration
Caption: **Supplementary Table 1**  Click here for additional data file
Genes (151): NFIX, GDAP1L1, TNFRSF9, SMAD9, PPP1R15A, MARCHF4, UPP1, OLAH, CLCF1, CXCL2, IPO4, TMSB15A, LCE1D, MYBBP1A, KLHDC7B, RRP9, UBASH3B, SLC6A9, GRWD1, MSANTD2, DEPDC1, NOL6, PHLDA2, IL6, SH2D5, ITPKA, G6PD, TENT5A, ZNF469, BYSL, PRR7, PRB4, GPATCH4, HSD17B6, CYP27B1, RAB26, PARP12, SPHK1, ARL6IP1, RAB20, ABTB2, CXCL3, SESN2, STARD8, FBXO32, NBN, PHLDA1, TMEM107, PCDHB9, ARHGAP44, KRT33B, SOST, PRH2, PURG, ANXA2R, SLC7A6, UGT1A8, USP36, TRIB1, DLX3, MAN1C1, METTL1, HSPA2, CENPA, TRIB2, TRIB3, SYT13, POSTN, TMEM88, LURAP1L, GREM1, SAMD11, UTP4, GFPT2, PLK3, GTPBP2, MOCOS, ARC, PRRT2, CD24, GPR84, CHAC1, ADAMTS5, ADD3, CDKN2D, A4GALT, FOLR3, ETS1, DBP, TMEFF2, STON1, WDR74, BHLHE41, INCENP, INSIG2, HAPLN3, DRD5, UGT1A6, TMT1A, KRT34, KLHL21, RWDD4, XPOT, AIRIM, NOP16, POLR1G, LTF, GPER1, DHX33, RNF185, ASB1, RUBCNL, KNL1, NOP2, MGARP, TSPAN4, SMIM14, HSD17B11, IFIT1, HOXA6, NEURL1B, TNC, OSGIN1, TMEM150A, KCNG1, DLGAP5, ANK1, UBE2C, GOPC, NLE1, BOP1, CA9, TRMT1, HBEGF, CDH18, NMU, ZFP36, RRP12, IQSEC3, KIF20A, CLPTM1, DIAPH3, CDC20, IRF1, ARHGAP11B, MCM10, TPSG1, IL1A, NEK2, ID2, TAF2
